Paper: PMC4422522
Source: Rummagene, which extracts columns of genes from supplementary tables. Genes are given as human symbols even where the study used another organism, and not in the table's order.

Column: pone.0124962.s001.docx-0-Gene_name
Caption: the other genes. The PCR primers for all of the genes are listed in **S1 Table**  Primer sequences for semi-quantitative PCR.(DOCX)  Click here for additional data file
Genes (21): C1QTNF3 C8B CGREF1 CPB2 CYCS DEFB129 DHRS7C EGFL6 FNDC5 GPC1 HILPDA IL15 ITIH1 ITIH3 KLKB1 LGI3 LRG1 NPNT PCOLCE2 SEMA3G SPON1
